Gene lists read by software from the paper's tables and supplementary files (Rummagene). Names were converted to human gene symbols, whatever the organism studied; row order is not kept.

Genes (19): ADAT2, TASOR, NMNAT3, U2SURP, PAQR5, MPRIP, SRGAP3, CSF3, CA12, TMEM71, USP31, TRAF5, RNF207, B4GALNT4, PPARGC1B, ADARB2, PSD3, SH3PXD2A, C1orf21
Column: kfy090.nxml--Gene_Name
Caption: change in expression level in the OH-GQDs-treated compared with the untreated cells. Among them, **3**  Top 20 Genes Downregulated Within OH-GQDs- and Vehicle-Treated HET-1A cells (OH-GQDs-Treated Versus Vehicle-Treated Cells)ADAT2CSF3TMEM71SH3PXD2APSD3USP31PPARGC1BU2SURPADARB2RNF207B4GALNT4FAM208ANMNAT3CA12PAQR5C1orf21MPRIPTRAF5SRGAP3

Paper: PMC6016703
